Paper: PMC12443647
Gene lists read by software from the paper's tables and supplementary files (Rummagene). Names were converted to human gene symbols, whatever the organism studied; row order is not kept.

Column: 43556_2025_310_MOESM1_ESM.docx-3-Gene
Genes (8): ATM, ATR, CDKN2A, PIK3CA, SDHA, TP53, TUBB3, VHL

Column: 43556_2025_310_MOESM1_ESM.docx-5-Gene_list_of_the_Geneseeq_Prime_437-gene_panel
Genes (38): ADH1B, AIP, AKT1, AKT2, AKT3, ALDH2, ALK, APC, AR, ARAF, ARID1A, ARID1B, ARID2, ARID5B, ASCL4, ASXL1, ATF1, ATIC, ATM, ATR, ATRX, AURKA, AURKB, AXIN2, AXL, B2M, BAD, BAK1, BAP1, BARD1, BAX, BCL2, BCR, BIRC3, BLM, BMPR1A, BRAF, BRCA1

Column: 43556_2025_310_MOESM1_ESM.docx-5-Gene_list_of_the_Geneseeq_Prime_437-gene_panel_1
Genes (42): BRCA2, BRD4, BRIP1, BTG2, BTK, BUB1B, CASP8, CBL, CBLB, CCND1, CCNE1, CD74, CDA, CDC73, CDH1, CDK10, CDK12, CDK4, CDK6, CDK8, CDKN1A, CDKN1B, CDKN1C, CDKN2A, CDKN2B, CDKN2C, CEBPA, CEP57, CHD4, CHD8, CHEK1, CHEK2, CREBBP, CRKL, CSF1R, CTCF, CTLA4, CTNNB1, CUL3, CUX1, CXCR4, CYLD

Column: 43556_2025_310_MOESM1_ESM.docx-5-Gene_list_of_the_Geneseeq_Prime_437-gene_panel_2
Genes (36): CYP19A1, CYP2A13, CYP2A6, CYP2A7, CYP2D6, CYP3A5, CYSLTR2, DAXX, DDR2, DENND1A, DHFR, DICER1, DLL3, DNMT3A, DOT1L, DPYD, DUSP2, EGFR, EIF1AX, EML4, EP300, EPAS1, EPCAM, EPHA2, EPHA3, EPHA5, ERBB3, ERBB4, ERCC1, ERCC2, ERCC3, ERCC4, ERCC5, ESR1, ETV1, ETV4

Column: 43556_2025_310_MOESM1_ESM.docx-5-Gene_list_of_the_Geneseeq_Prime_437-gene_panel_3
Genes (43): ETV5, ETV6, EWSR1, EXT1, EXT2, EZH2, EZR, FANCA, FANCC, FANCD2, FANCE, FANCF, FANCG, FANCI, FANCL, FANCM, FAT1, FBXW7, FGF19, FGFR1, FGFR2, FGFR3, FGFR4, FH, FLCN, FLT3, FLT4, FOXA1, FOXL2, FOXO1, FOXP1, FRG1, GATA1, GATA2, GATA3, GATA4, GATA6, GNA11, GNAQ, GNAS, GREB1, GREM1, GRIN2A

Column: 43556_2025_310_MOESM1_ESM.docx-5-Gene_list_of_the_Geneseeq_Prime_437-gene_panel_4
Genes (42): GRM3, GRM8, GSTM1, GSTM4, GSTP1, GSTT1, HDAC2, HDAC9, HGF, HLA-A, HNF1A, HNF1B, HOXB13, HRAS, IDH1, IDH2, IFNA6, IFNB1, IFNE, IFNG, IFNGR1, IFNGR2, IGF1R, IGF2, IKBKE, IKZF1, IL7R, INPP4B, IRF2, JAK1, JAK2, JAK3, JARID2, JUN, KDM5A, KEAP1, KIF1B, KIT, KITLG, KLLN, KMT2B, KMT2C

Column: 43556_2025_310_MOESM1_ESM.docx-5-Gene_list_of_the_Geneseeq_Prime_437-gene_panel_5
Genes (39): KRAS, LHCGR, LMO1, LRP1B, LYN, LZTR1, MAP2K4, MAP3K1, MAP3K4, MAX, MC1R, MCL1, MDM2, MDM4, MECOM, MED12, MEF2B, MEN1, MET, MGMT, MITF, MLH1, MLH3, MLLT1, MLLT3, MPL, MSH2, MSH6, MTAP, MTHFR, MTOR, MUTYH, MYBL1, MYC, MYCN, MYD88, MYH9, NAT1, NBN

Column: 43556_2025_310_MOESM1_ESM.docx-5-Gene_list_of_the_Geneseeq_Prime_437-gene_panel_6
Genes (42): NCOR1, NF1, NF2, NFE2L2, NFKBIA, NKX2-1, NOTCH1, NOTCH2, NOTCH3, NPM1, NQO1, NRAS, NRG1, NSD1, NTHL1, NTRK1, NTRK2, NTRK3, NUTM1, PAK3, PALB2, PALLD, PARP1, PARP2, PAX5, PBRM1, PDE11A, PDGFRA, PDGFRB, PDK1, PGR, PHOX2B, PIK3C3, PIK3CA, PIK3CD, PIK3R1, PIK3R2, PKHD1, PLAG1, PLCB4, PLK1, PMS1

Column: 43556_2025_310_MOESM1_ESM.docx-5-Gene_list_of_the_Geneseeq_Prime_437-gene_panel_7
Genes (43): PMS2, POLD1, POLD3, POLE, POLH, POT1, PPARD, PPM1D, PPP2R1A, PPP2R2A, PRDM1, PREX2, PRF1, PRKACA, PRKAR1A, PRKCI, PRKDC, PRSS1, PRSS3, PTCH1, PTEN, PTK2, PTPN11, PTPN13, QKI, RAC1, RAC3, RAD50, RAD51, RAD51B, RAD51C, RAD51D, RAD54L, RAF1, RARA, RARG, RASGEF1A, RB1, RECQL4, RELN, RET, RHBDF2, RHOA

Column: 43556_2025_310_MOESM1_ESM.docx-5-Gene_list_of_the_Geneseeq_Prime_437-gene_panel_8
Genes (43): RICTOR, RNF43, ROS1, RPTOR, RRM1, RUNX1, RUNX1T1, SBDS, SDC4, SDHA, SDHB, SDHC, SDHD, SETBP1, SETD2, SF3B1, SGK1, SKP2, SLC34A2, SLC3A2, SMAD2, SMAD3, SMAD4, SMAD7, SMARCA4, SMARCB1, SMO, SOCS1, SOS1, SOX2, SPOP, SPRED1, SPRY4, SRC, SRSF2, SRY, STAG2, STAT3, STK11, STMN1, SUFU, TACC3, TAP1

Column: 43556_2025_310_MOESM1_ESM.docx-5-Gene_list_of_the_Geneseeq_Prime_437-gene_panel_9
Genes (40): TAP2, TEK, TEKT4, TERT, TET2, TGFBR2, THADA, TMEM127, TMPRSS2, TNFAIP3, TNFRSF11A, TNFRSF14, TNFRSF19, TNFSF11, TOP1, TOP2A, TP53, TP63, TPMT, TSC1, TSC2, TSHR, TTF1, TUBB3, TYMS, U2AF1, UGT1A1, VAMP2, VEGFA, VHL, WAS, WRN, WT1, XPA, XPC, XRCC1, XRCC2, YAP1, ZNF217, ZNF703

Column: 43556_2025_310_MOESM1_ESM.docx-6-Gene_list_of_the_196-gene_panel
Genes (17): AKT1, ATR, BTK, CDKN2A, CYP3A4, FANCD2, GNAQ, IDH2, LRP1B, MLH3, NFE2L2, PRKCI, RAF1, SDHA, SMAD4, TGFBR2, U2AF1

Column: 43556_2025_310_MOESM1_ESM.docx-6-Gene_list_of_the_196-gene_panel_1
Genes (17): ATM, BRIP1, CDKN1B, CYP2D6, EPHA3, FANCC, GATA4, IDH1, KRAS, MLH1, NF2, PPP2R2A, RAD54L, SDC4, SMAD3, TET2, TYMS

Column: 43556_2025_310_MOESM1_ESM.docx-6-Gene_list_of_the_196-gene_panel_2
Genes (16): ASXL1, CDK8, CYP2C19, EPCAM, FANCA, FLT4, HRAS, MGMT, NF1, PBRM1, POLE, RAD51D, RUNX1T1, SMAD2, TERT, TUBB3

Column: 43556_2025_310_MOESM1_ESM.docx-6-Gene_list_of_the_196-gene_panel_3
Genes (16): ARID2, BRCA2, CDK6, EP300, ESR1, FH, HGF, MET, NBN, PALB2, POLD1, RAD51C, RRM1, SLC34A2, STMN1, TSC2

Column: 43556_2025_310_MOESM1_ESM.docx-6-Gene_list_of_the_196-gene_panel_4
Genes (17): ARID1A, BRCA1, CDK4, CYP2B6, EML4, FGFR3, HDAC9, KIT, MED12, MYC, NTRK3, PMS2, RAD51B, ROS1, SGK1, STK11, TSC1

Column: 43556_2025_310_MOESM1_ESM.docx-6-Gene_list_of_the_196-gene_panel_5
Genes (18): ARAF, BRAF, CDK12, CYP2A6, EGFR, ERCC4, FGFR2, KEAP1, MECOM, MUTYH, NTRK2, PMS1, RAD51, RNF43, SF3B1, STAT3, TPMT, YAP1

Column: 43556_2025_310_MOESM1_ESM.docx-6-Gene_list_of_the_196-gene_panel_6
Genes (17): AR, BLM, CDH1, CTNNB1, DHFR, ERCC3, FGFR1, GSTT1, MTOR, NTRK1, PIK3R1, PTPRD, RICTOR, SETD2, STAG2, TP53, XRCC1

Column: 43556_2025_310_MOESM1_ESM.docx-6-Gene_list_of_the_196-gene_panel_7
Genes (17): APC, CDA, CREBBP, DPYD, ERCC2, FBXW7, GSTP1, KDM6A, MAP4K3, MTHFR, PIK3CD, PTPN11, RHOA, SDHD, SRY, TOP2A, WRN

Column: 43556_2025_310_MOESM1_ESM.docx-6-Gene_list_of_the_196-gene_panel_8
Genes (17): ALK, BARD1, CD74, CHEK2, DNMT3A, ERCC1, FAT1, GSTM1, JAK2, MSH6, NRAS, PIK3CA, RHBDF2, SDHC, SOX2, TOP1, VHL

Column: 43556_2025_310_MOESM1_ESM.docx-6-Gene_list_of_the_196-gene_panel_9
Genes (16): AKT3, AXL, CHEK1, DDR2, ERBB4, FANCL, GRIN2A, JAK1, MSH2, NQO1, PDGFRB, PTEN, RET, SMARCB1, THADA, VEGFA

Column: 43556_2025_310_MOESM1_ESM.docx-6-Gene_list_of_the_196-gene_panel_10
Genes (18): AKT2, ATRX, CBL, CDKN2B, CYP3A5, ERBB3, FANCI, GNAS, INPP4B, LZTR1, MRE11, NOTCH1, PDGFRA, PTCH1, RB1, SDHB, SMARCA4, UGT1A1
